Source: Rummagene, which extracts columns of genes from supplementary tables. Genes are given as human symbols even where the study used another organism, and not in the table's order.

Genes (14): ARID4A BAZ2B CALR DOCK10 MED1 MIGA1 MYT1 PCM1 RAD54L2 RCN2 RERE SMC6 UBE3A USP35
Column: 41467_2026_78412_MOESM1_ESM.pdf-2-Proteins

Genes (9): ARID4A BAZ2B DOCK10 MYT1 PCM1 RAD54L2 RERE UBE3A USP35
Column: 41467_2026_78412_MOESM1_ESM.pdf-3-Protein

Genes (10): ARID4A BAZ2B DOCK10 MED1 MYT1 PCM1 RAD54L2 RERE SMC6 USP35
Column: 41467_2026_78412_MOESM1_ESM.pdf-4-Proteins

Paper: PMC13748646
